Paper: PMC11004733
Source: Rummagene, which extracts columns of genes from supplementary tables. Genes are given as human symbols even where the study used another organism, and not in the table's order.

Column: RA-014-D4RA00716F-s001.pdf-5-N19A
Genes (6): C6 C2 C5 C3 C9 C12orf57

Column: RA-014-D4RA00716F-s001.pdf-5-C20A
Genes (12): C3 C7 H2BC21 H1-5 C12orf57 H1-0 HSPB8 C2 H1-1 C6 C5 C9
